Gene lists read by software from the paper's tables and supplementary files (Rummagene). Names were converted to human gene symbols, whatever the organism studied; row order is not kept.

Genes (43): STAT3, BCOR, TET2, IDH2, BCORL1, SF1, NPM1, U2AF2, TP53, ZRSR2, FLT3, KDM6A, BRCC3, BRAF, PIGA, JAK2, CALR, ASXL1, SMC3, U2AF1, PRPF40B, SRSF2, EZH2, RAD21, STAG2, PHF6, GNAS, MYD88, KRAS, SF3A1, ATM, IDH1, CSF1R, NRAS, GNB1, CBL, PPM1D, RUNX1, SF3B1, MPL, KIT, DNMT3A, SMC1A
Column: 41588_2022_1121_MOESM3_ESM.xlsx-ST1-Supplementary_Table_1_List_of_genes_used_for_variant_calling_and_their_WES_coverage
Caption: CH, we analyzed blood whole-exome sequencing (WES) data from 200,453 UKB participants of diverse ancestry**1**  Supplementary Tables 1–42

Genes (16): BRAF, U2AF1, SF3B1, TET2, SRSF2, KRAS, MPL, JAK2, NRAS, GNB1, IDH2, IDH1, CBL, KIT, DNMT3A, GNAS
Column: 41588_2022_1121_MOESM3_ESM.xlsx-ST2-Supplementary_Table_2_List_of_CH_hotspots
Caption: CH, we analyzed blood whole-exome sequencing (WES) data from 200,453 UKB participants of diverse ancestry**1**  Supplementary Tables 1–42

Genes (42): SF3A1, CSF1R, U2AF2, JAK2, KDM6A, RAD21, MYD88, BCORL1, NPM1, RUNX1, STAG2, KIT, ZRSR2, ASXL1, MPL, BCOR, PHF6, NRAS, BRAF, TP53, SMC3, PIGA, KRAS, GNAS, DNMT3A, ATM, CBL, SMC1A, U2AF1, FLT3, SRSF2, PPM1D, IDH2, TET2, SF3B1, IDH1, BRCC3, GNB1, PRPF40B, SF1, EZH2, STAT3
Column: 41588_2022_1121_MOESM3_ESM.xlsx-ST3-Supplementary_Table_3_CH_gene_driver_mutations_included_in_this_study
Caption: CH, we analyzed blood whole-exome sequencing (WES) data from 200,453 UKB participants of diverse ancestry**1**  Supplementary Tables 1–42

Genes (41): SF1, PIGA, ZRSR2, DNMT3A, STAG2, MPL, SMC3, KRAS, RAD21, EZH2, SF3A1, PHF6, SMC1A, RUNX1, TP53, BRAF, PRPF40B, PPM1D, GNAS, U2AF2, ATM, KDM6A, BCORL1, TET2, NPM1, KIT, SF3B1, GNB1, STAT3, IDH2, U2AF1, ASXL1, JAK2, FLT3, NRAS, BCOR, CALR, CBL, SRSF2, IDH1, BRCC3
Column: 41588_2022_1121_MOESM3_ESM.xlsx-ST4-Unnamed_5
Caption: CH, we analyzed blood whole-exome sequencing (WES) data from 200,453 UKB participants of diverse ancestry**1**  Supplementary Tables 1–42

Genes (5): DNMT3A, JAK2, ASXL1, C4B, TET2
Column: 41588_2022_1121_MOESM3_ESM.xlsx-ST5-Supplementary_Table_5_Association_of_CH_with_selected_baseline_characteristics_or_traits_using_logistic_regression_analyses; 41588_2022_1121_MOESM3_ESM.xlsx-ST13-Supplementary_Table_13_Associations_between_CH_and_risk_of_death_by_different_causes_based_on_Cox_proportional_hazards_models
Caption: CH, we analyzed blood whole-exome sequencing (WES) data from 200,453 UKB participants of diverse ancestry**1**  Supplementary Tables 1–42

Genes (154): WFDC1, CD53, ZNF641, LY75-CD302, GPSM3, SAMD1, RPL35A, ADGB, NDUFA10, CPNE3, RIPOR1, MTIF3, DEPDC7, C11orf65, SYNGR2, NT5C1A, ACAT1, MAPKAPK5, NTAN1, TCP11L1, TSHR, THOC7, SUFU, KLHL8, MICAL1, POGLUT3, CYP2A7, NR5A1, ATM, FOXD4L1, GATD3, PRRC2C, TCL1A, ZC3H18, CEP104, MCC, DCUN1D2, ZMAT3, H1-6, RYR3, PTCH1, EXPH5, SLC6A18, UBE2E2, GRM1, S100Z, RPS19, AP1B1, SLC22A7, FAM184B, SEC14L5, TMEM209, BRAP, RPGRIP1, IWS1, NAGPA, FEZ1, KPNA4, BMERB1, RSF1, CNTNAP5, PILRB, P2RY6, APBA3, C1orf74, ARL14, LAMTOR2, PKNOX2, MINPP1, AKT1S1, OR4K17, GPR155, ENPP6, SUCLA2, SAXO1, CLPTM1L, CHP1, RABIF, SCRN3, PARL, VWA5A, FRRS1L, TMEM144, NAP1L4, PPIL6, FANCF, PILRA, PRRC2A, NXN, PNKP, MAPK13, MACC1, SLC1A6, ENPP1, TBC1D17, TRIM62, SMC4, AQP11, ALDH2, CAMTA2, POU2F1, GNAS, SUB1, AK9, NPC1L1, DEFB125, TRIM59, ABCC10, CCP110, TERT, SPDYE3, CD164, ZNF318, HMGCR, OR14J1, OSBPL2, FRMD5, RAET1G, ACAD10, SATB2, CD248, CLNS1A, SLC36A4, MANBA, HCN1, ZBTB24, ARHGAP25, SLC66A3, ETFDH, LYLDT1, IFT80, INO80, FIG4, CRIP3, LHX2, NPAT, LY75, MAEA, SLC68A1, KLHL12, PHLDA2, TSSK3, NAF1, EPS8, PARP1, TBC1D12, C3orf49, CSNK1G1, TMEM42, IRF6, TRAPPC10, SMPD2, PPID, TEDC2
Column: 41588_2022_1121_MOESM3_ESM.xlsx-ST25-Unnamed_1
Caption: CH, we analyzed blood whole-exome sequencing (WES) data from 200,453 UKB participants of diverse ancestry**1**  Supplementary Tables 1–42

Genes (155): SLC68A1, FOXD4L1, FRRS1L, LY75-CD302, HMGCR, NPAT, SCO2, KLHL12, CD248, MTIF3, NXN, S100Z, PRRC2A, CNTNAP5, MICAL1, ZBTB24, OSBPL2, SAXO1, AP1B1, NDUFA10, TRIM59, ABCC10, RIPOR1, CHP1, ZMAT3, FANCF, PARL, ENPP6, CRIP3, NR5A1, GRM1, MAEA, CYP2A7, RPGRIP1, P2RY6, EXPH5, TSSK3, AKT1S1, IRF6, TMEM42, SATB2, TBC1D12, TERT, ADGB, SAMD1, CD53, PTCH1, LY75, CSNK1G1, THOC7, TRAPPC10, GATD3, ENPP1, TCP11L1, C1orf74, DEFB125, RPL35A, CAMTA2, SMPD2, MINPP1, AK9, TRIM62, CLNS1A, DEPDC7, TCL1A, ZNF641, RABIF, MAPK13, PKNOX2, PNKP, APBA3, SUCLA2, TBC1D17, FRMD5, RYR3, MAPKAPK5, SLC22A7, PHLDA2, GPSM3, ARL14, PILRB, FIG4, ZNF318, INO80, CLPTM1L, RAET1G, PPIL6, FAM184B, CPNE3, NAGPA, ZC3H18, SLC66A3, FEZ1, RSF1, SCRN3, NAF1, TMEM209, GNAS, LYLDT1, TSHR, SPDYE3, ACAD10, ACAT1, SMC4, PILRA, MCC, IWS1, MACC1, ATM, KLHL8, OR4K17, EPS8, SLC6A18, WFDC1, C11orf65, CCP110, POU2F1, NAP1L4, PARP1, OR14J1, SEC14L5, UBE2E2, SYNGR2, IFT80, BRAP, GPR155, RPS19, PRRC2C, NTAN1, SLC1A6, CEP104, DCUN1D2, SUB1, ARHGAP25, SLC36A4, ETFDH, PPID, H1-6, NT5C1A, SUFU, KPNA4, CD164, ALDH2, HCN1, MANBA, POGLUT3, BMERB1, NPC1L1, TEDC2, VWA5A, C3orf49, TMEM144, LHX2, AQP11, LAMTOR2
Column: 41588_2022_1121_MOESM3_ESM.xlsx-ST25-Unnamed_8
Caption: CH, we analyzed blood whole-exome sequencing (WES) data from 200,453 UKB participants of diverse ancestry**1**  Supplementary Tables 1–42

Genes (81): MICAL1, TRIM59, SLC9A3, ZNF641, AGER, SLC22A16, ZNF212, EXPH5, KPNA4, TMEM209, ST7L, ASB8, RNFT2, HRK, ZBTB24, PLAC8, GPAT3, AK9, ARF3, CYP51A1, H1-7, CRIP3, CYBA, ARFGEF2, CSF1R, ZMAT3, H2AC6, USP34, GLB1, SRF, ATP5PO, SMPD2, FKBP11, PILRB, AP1B1, RHOBTB1, PDXDC1, IFT140, HMG20A, GALC, LPAR1, ARHGAP25, MYB, CCDC146, ALDOB, RPP30, ARL8B, ZNF490, CBL, FBXW8, SMC4, ZNF544, CLNS1A, CXCL10, POU2F1, MRPS14, RSF1, BAZ2B, PBX2, SIPA1L1, PPIL6, FEZ1, CLPTM1L, FIG4, CCND3, SLC12A7, TRAPPC10, SUFU, DMRTC2, RBPJ, NPAT, PNKP, MAN2B1, CEP104, TRIM8, FGL2, TBC1D17, SUPT4H1, TMEM123, KMT5A, LRMDA
Column: 41588_2022_1121_MOESM3_ESM.xlsx-ST26-Unnamed_2
Caption: CH, we analyzed blood whole-exome sequencing (WES) data from 200,453 UKB participants of diverse ancestry**1**  Supplementary Tables 1–42

Genes (26): SMC4, AKT1S1, ATM, NAP1L4, PNKP, INO80, PPID, AP1B1, NR5A1, POU2F1, CCP110, FANCF, KLHL12, PTCH1, SUFU, MAPK13, RPS19, TSHR, TERT, UBE2E2, EPS8, PARP1, GNAS, UBC, RPL35A, MAEA
Column: 41588_2022_1121_MOESM3_ESM.xlsx-ST28-Unnamed_1
Caption: CH, we analyzed blood whole-exome sequencing (WES) data from 200,453 UKB participants of diverse ancestry**1**  Supplementary Tables 1–42

Paper: PMC9355874
